Paper: PMC3232077
Gene lists read by software from the paper's tables and supplementary files (Rummagene). Names were converted to human gene symbols, whatever the organism studied; row order is not kept.

Column: DARU-19-047.nxml--Formulations
Caption: sprayed onto the loaded pellets until the pellets achieved desire coating level shown in **table 1**  Processing conditions for the preparation of Ketoprofen pelletsF1F2F3F4F5F6F7F8F9
Genes (7): F7 F3 F5 F9 ATP5PF F2 F8
